Paper: PMC10123116
Gene lists read by software from the paper's tables and supplementary files (Rummagene). Names were converted to human gene symbols, whatever the organism studied; row order is not kept.

Column: gkad053.nxml--Ensembl_ID; gkad053.nxml--Gene_name
Caption: indicate that MTLRank models outperformed the random selection method for TF marker recall (Table **3**)  Validated TF markers among the top 20 predicted TFs (sorted by degree) in each tissue-specific networkJUNFOSMAFID1EGR1GATA3NFIC
Genes (7): EGR1 FOS GATA3 ID1 JUN MAF NFIC
